Source: Rummagene, which extracts columns of genes from supplementary tables. Genes are given as human symbols even where the study used another organism, and not in the table's order.

Genes (837): AAGAB, ABCB7, ABCC3, ABHD12, ACAA1, ACAD9, ACO2, ACTN1, ACTN4, ACTR10, ACTR1B, ADCK2, ADCY2, ADIPOR1, ADORA1, AEBP1, AGGF1, AHCY, AIDA, AIF1L, AK3, AKAP12, AKIRIN1, AKT1S1, ALDH1L1, ALDH2, ALDH6A1, ALDOA, ALG3, ALG8, AMD1, AMDHD2, ANKRD35, ANXA2, ANXA5, AP1M1, AP2A1, APBA3, ARAF, ARC, ARF6, ARFRP1, ARID5B, ARL13B, ARMC6, ARMCX2, ARPP19, ARRDC1, ASAH1, ASNS, ATF3, ATP13A1, ATP1A1, ATP1A2, ATP6AP1, ATP6AP2, AXL, B2M, B3GALT6, B4GALT4, B4GALT7, BATF3, BBOX1, BCAM, BCAP29, BCAT1, BCL2L1, BFAR, BHLHE41, BLVRB, BMERB1, BRD3OS, BRF2, BRMS1, C1D, C1R, C1orf198, C2orf72, C3orf18, C6orf120, C6orf136, CALM1, CALR, CALU, CAMK2B, CAMK2D, CANX, CAP1, CAPN2, CARD16, CAST, CAT, CAVIN1, CBR1, CCDC106, CCDC159, CCDC22, CCDC51, CCDC97, CCN1, CD151, CD164, CD276, CD44, CD58, CD59, CDC42EP1, CDC42EP4, CDIPT, CEBPD, CEND1, CFAP410, CHDH, CHI3L1, CHL1, CHPF, CHPT1, CHURC1, CITED2, CLBA1, CLDN10, CLDN12, CLDND1, CLIC1, CLN8, CLPP, CLPTM1, CLTB, CLU, CNEP1R1, CNGA3, CNN3, COG6, COL4A1, COL4A2, COMT, COPS7A, COQ6, COQ7, CPQ, CRAT, CRISPLD1, CROT, CSRP2, CST3, CTBS, CTNNA1, CTSF, CUL4A, CX3CL1, CXCL16, CYB561D2, CYBRD1, CYFIP1, DAPK3, DCK, DCLK1, DDOST, DDRGK1, DEDD2, DHCR7, DHRS3, DIRAS3, DIS3L, DLAT, DLC1, DMAC2L, DNAJB9, DNAL1, DNASE2, DNM2, DNTTIP1, DOK1, DOLK, DPF3, DPH2, DPM2, DPP7, DPP9, DSTN, DYNLT3, EBP, ECM2, EDEM2, EDNRB, EEF2, EFNB2, EGFR, EHBP1, EHD2, EIF2S1, EIF2S2, EIF3G, EIF3J, EIF3K, EIF3M, EIF5, EIF5A, ELF1, ELK1, ELN, ELOVL2, EMD, EML3, EMP1, EMP3, ENOPH1, ENTPD6, EPAS1, EPCIP, EPDR1, ERCC1, ERF, ERGIC3, ERICH1, ERMAP, ETFRF1, ETHE1, ETV4, EXD2, F3, FADS1, FAM107A, FAM114A1, FAM114A2, FAM181A, FAM3A, FAM3C, FAM50A, FARSA, FASTK, FBXO17, FBXO32, FBXO34, FBXW9, FERMT2, FEZ1, FGF1, FHL3, FIBIN, FKBP10, FKBP2, FLOT1, FNTA, FUCA2, FUT8, FUZ, GABARAPL1, GADD45A, GALC, GALE, GALK1, GAP43, GAR1, GATM, GET3, GFAP, GIPC1, GJA1, GLIPR2, GLT8D1, GLUD1, GLUL, GM2A, GMPR2, GNG12, GNG7, GOLGA7, GOLM2, GORASP1, GPATCH1, GPC4, GPI, GPKOW, GPM6B, GPR37, GPX1, GRPEL1, GRWD1, GSN, GSTK1, GTF2E2, GYS1, HACL2, HBEGF, HCCS, HDDC2, HEBP1, HEBP2, HERPUD2, HIGD1A, HIVEP3, HLA-A, HLA-B, HLA-C, HM13, HOPX, HSD17B10, HSD17B12, HSD17B14, HSD17B8, HSDL2, HSPA5, HSPA9, HTRA1, ID1, ID3, ID4, IDH3A, IDH3B, IFFO1, IFNGR2, IFRD2, IGFBP3, IL11RA, IL13RA1, IL17RC, IMPDH2, IQGAP1, IRF3, IRS2, ITM2B, ITPA, ITPK1, JMJD4, JMJD8, KCNF1, KDELR1, KDELR2, KEAP1, KHK, KLF6, KRCC1, KTN1, KXD1, LAMP1, LANCL2, LAP3, LAPTM4A, LDHA, LDLR, LGALS3, LIX1, LMBRD1, LMNA, LOX, LPAR1, LPL, LRATD1, LRP1, LRPAP1, LRR1, LRRC59, LRWD1, LYPLA1, M6PR, MAF1, MAFF, MAGED1, MAOB, MAP2K5, MAP3K6, MAPK4, MAPKAPK3, MATN2, MAX, MBOAT2, MCRIP2, MED16, MED26, MED29, METRN, MFSD2A, MGAT1, MGAT2, MGLL, MID1IP1, MIER2, MINDY2, MKKS, MOB3A, MOSPD2, MOXD1, MPP1, MPST, MPV17L2, MRM2, MRO, MRPL19, MRPL34, MRPL4, MRPS12, MRPS2, MSN, MTCH1, MTHFD1, MTHFS, MUL1, MVD, MYADM, MYL12A, MZF1, NACC2, NANS, NAPA, NARS1, NAT14, NCLN, NCOA4, NDFIP1, NDFIP2, NDP, NDRG4, NDUFV1, NECAB3, NECTIN2, NEDD9, NEK6, NES, NEU1, NFIC, NFKBIB, NFS1, NLN, NOP2, NOP53, NOTCH3, NOTCH4, NPC2, NPDC1, NPEPL1, NPNT, NR1H2, NR2C2AP, NR2E1, NRP2, NTHL1, NTRK2, NUCB1, NUDT22, OCEL1, OLFM2, OMA1, OPTN, ORAI1, ORC5, OSBPL2, OSGIN2, P4HB, P4HTM, PACRGL, PAFAH2, PAM, PARD3B, PCMT1, PCNP, PCOLCE, PCSK5, PDE6B, PDHX, PDIA6, PDK2, PDLIM4, PDLIM5, PDRG1, PDXK, PEBP1, PEDS1, PEF1, PEG3, PEPD, PEX10, PEX3, PFKL, PFKP, PGAM2, PGK1, PGM3, PGRMC1, PHACTR2, PHF11, PHF20, PHF23, PHGDH, PI4KB, PIGP, PIM1, PIM2, PIR, PKN1, PKP4, PLA2G4C, PLA2G5, PLAAT3, PLAAT4, PLD2, PLD3, PLEKHA5, PLIN2, PLIN3, PLOD1, PLOD3, PLP2, PLPBP, PLSCR1, PLSCR4, PLTP, PMP2, PMP22, PNMA1, PNPLA2, PNRC1, POC1B, POFUT2, POLD2, POLE3, POLR2E, POLRMT, PON2, POP4, POR, PORCN, PPIF, PPP1R11, PPP3CC, PQBP1, PRAF2, PRDX6, PRKACB, PRKCSH, PRMT6, PRNP, PSMB8, PSMC4, PSMD8, PSME3, PSMF1, PSMG1, PTPRA, PTTG1IP, PUSL1, PVR, PXN, PYCR1, PYCR2, PYROXD1, QTRT1, QTRT2, RAB10, RAB13, RAB31, RAB34, RAB4A, RAB5A, RAB5IF, RAB8A, RABAC1, RAD23A, RAMP1, RAMP2, RASA3, RBMS1, RCAN1, RDH10, RDH11, RDH5, REEP2, REEP3, REEP5, RER1, REXO2, REXO4, RFK, RFX2, RGMA, RGN, RGS20, RGS6, RHBDD2, RHEB, RHOC, RHOJ, RHPN2, RIDA, RIN1, RIPK2, RND2, RNF114, RNF123, RNF13, RNF139, RNF146, RNH1, RPGR, RPL13A, RPS6KA2, RPUSD2, RRBP1, RRP1, RRP36, RRS1, RSPRY1, RUSF1, RUVBL2, RWDD2A, RXYLT1, S100A11, S100A13, SAMD4A, SATB2, SAV1, SBDS, SCAMP4, SDC2, SDF4, SDSL, SEC14L2, SEC22C, SEC23B, SELENOT, SELENOW, SERINC1, SERINC3, SERPINB6, SERPING1, SERTAD1, SERTAD3, SETD3, SEZ6L2, SF3A3, SFRP4, SFT2D1, SFXN3, SGK1, SGTA, SH3GL1, SHFL, SHISA4, SIAE, SIGMAR1, SIRPA, SIRT2, SKIC2, SLC12A4, SLC12A9, SLC1A3, SLC22A5, SLC25A11, SLC25A18, SLC25A23, SLC25A43, SLC25A6, SLC27A1, SLC27A5, SLC2A1, SLC2A10, SLC2A4RG, SLC35A2, SLC35B3, SLC38A6, SLC39A1, SLC3A2, SLC41A3, SLC44A2, SLC48A1, SLC4A1AP, SLC4A4, SLC61A1, SLC66A1, SLC66A3, SLC6A9, SLC7A11, SLC9D1, SLCO1C1, SMAD1, SMIM29, SMOX, SMS, SMUG1, SMYD2, SNUPN, SNX17, SNX18, SNX21, SNX3, SNX5, SNX7, SNX9, SOCS2, SPARC, SPATA2L, SPATA7, SPATS2L, SPCS2, SPIN2B, SPRY1, SPRY2, SPRYD3, SQSTM1, SRPRB, SSBP4, SSNA1, SSPN, SSR3, ST6GALNAC4, ST6GALNAC6, STAU1, STK11, STMN3, STOM, STX4, STX7, SURF4, SYNGR2, SYNM, SYPL1, SYT11, SYTL2, TAF10, TAGLN2, TBC1D25, TBL2, TBL3, TCTA, TECR, TFE3, TGFB1I1, TLCD1, TLCD3A, TM2D1, TMBIM1, TMBIM4, TMED1, TMED10, TMED7, TMED9, TMEM109, TMEM115, TMEM150A, TMEM176A, TMEM176B, TMEM205, TMEM231, TMEM234, TMEM38A, TMEM38B, TMEM43, TMEM45A, TMEM70, TMX2, TMX4, TNFAIP1, TNFAIP6, TNFRSF12A, TNFRSF1A, TNIP2, TNS3, TOMM40, TOR1AIP1, TPD52, TPD52L2, TPGS1, TPM4, TPST1, TRADD, TRAM1, TRIB1, TRIP6, TRMT1, TSC22D4, TSHZ3, TSKU, TSLIG3A, TSLIG3C, TSPAN5, TSPO, TTYH1, TUBA1C, TUBB4A, TUBB4B, TUBB6, TWSG1, TXNDC15, TXNRD2, TYK2, UAP1, UBA5, UBAP1, UBE2M, UBL4A, UGP2, UMPS, UPP1, USP53, VAMP3, VAMP5, VAPB, VIM, VPS16, VPS36, VPS37C, VTI1B, VWA1, WARS2, WDR1, WDR13, WDR18, WDR25, WIPI1, WLS, WWC1, YIPF1, YIPF2, YIPF3, ZBED3, ZC3H14, ZDHHC24, ZFAND3, ZFP36, ZFP36L2, ZFPL1, ZFYVE21, ZNF267, ZNF333, ZNF354B, ZNF415, ZNF419, ZNF439, ZNF44, ZNF444, ZNF558, ZNF584, ZNF596, ZNF688, ZNF714, ZNHIT2, ZYX
Column: 12885_2024_11914_MOESM11_ESM.csv--x

Genes (73): AK3, ALDH2, AXL, BBOX1, BCL2L1, BHLHE41, C1orf198, CAST, CAT, CD164, CD59, CHURC1, CPQ, CROT, CST3, CTBS, CYBRD1, DSTN, DYNLT3, ECM2, FBXO32, FGF1, GALC, GJA1, GPC4, GSN, HEBP1, HSD17B12, IL13RA1, ITM2B, LIX1, LMBRD1, LOX, MAOB, MATN2, MOSPD2, MRO, NFS1, NPC2, OPTN, PCOLCE, PIGP, PLA2G5, PLEKHA5, PLSCR4, PLTP, PRNP, PTTG1IP, RDH5, REEP5, RNF13, RPGR, SDC2, SERINC3, SIRPA, SLC22A5, SLC25A43, SLC2A10, SLC7A11, SNX9, SPARC, SPRYD3, SSPN, STOM, SYPL1, TMEM150A, TMEM231, TMX4, TSHZ3, TWSG1, USP53, WIPI1, ZNF267
Column: 12885_2024_11914_MOESM15_ESM.csv--x

Genes (1449): AACS, AARS2, AASS, ABCB7, ABCD3, ABCE1, ABCF1, ABCF2, ABHD14B, ABHD4, ACBD3, ACIN1, ACO1, ACOX1, ACTL6A, ACTR8, ADAM9, ADAR, ADK, ADNP, ADPGK, ADPRH, ADRM1, AEBP1, AFG2A, AGA, AGPS, AGRN, AIF1, AIMP2, AK2, AKAP13, AKAP8, AKAP8L, AKT1, ALDH16A1, ALDH3A2, ALG6, ALOX5, ALOX5AP, ALYREF, ANAPC1, ANGPT2, ANKHD1, ANKLE2, ANP32A, ANP32B, ANP32E, ANXA5, AP3B1, AP5Z1, APBB1IP, APEX1, API5, APMAP, APOBR, APOC1, APRT, ARAF, ARB2A, ARCN1, ARF4, ARGLU1, ARHGAP17, ARHGAP18, ARHGAP25, ARHGDIB, ARHGEF1, ARHGEF40, ARHGEF6, ARID1A, ARID1B, ARL1, ARL2BP, ARL6IP4, ARPC1B, ARPC5, ASCC1, ASCC3, ASH2L, ASPH, ATL3, ATM, ATP13A1, ATP2A3, ATRX, ATXN1, AUP1, B4GALT7, BAG1, BANF1, BAX, BCAP31, BCAT1, BCL10, BCLAF1, BET1, BIRC6, BNIP1, BOLA2, BOP1, BRAT1, BRD8, BRF1, BTAF1, BTK, BUB3, BUD31, BZW1, BZW2, C1RL, C1orf35, CAD, CALR, CALU, CAMP, CANX, CAPG, CAPN5, CAPRIN1, CARHSP1, CASP1, CASP3, CASP7, CBX1, CBX3, CBX5, CBX8, CCAR1, CCAR2, CCDC12, CCDC47, CCM2L, CD151, CD2AP, CD2BP2, CD99, CDC16, CDC23, CDC34, CDC40, CDC5L, CDC73, CDK1, CDK11B, CDK2, CDK5RAP3, CDK6, CDKN2C, CEBPZ, CELF1, CEP350, CEP43, CEPT1, CERS1, CFAP20, CFAP298, CFDP1, CHAMP1, CHD1, CHERP, CHLSN, CHMP4A, CIAO1, CIAO2A, CKAP4, CLIC1, CLIC4, CLN5, CLP1, CLPX, CMSS1, CMTR1, CNN3, CNOT1, CNOT10, CNOT11, CNOT2, CNOT3, CNOT9, CNPY2, CNPY3, CNPY4, COASY, COBLL1, COG1, COG2, COG3, COG4, COG6, COL7A1, COLGALT1, COMMD4, COPB1, COPB2, COPE, COPG1, COPG2, COPZ1, CPNE1, CPNE2, CPNE3, CPSF1, CPSF2, CPSF3, CPSF6, CPSF7, CPVL, CRELD2, CRIP1, CRNKL1, CROT, CRTAP, CSE1L, CSK, CSRP2, CSTF1, CSTF2, CSTF3, CTBS, CTNNA1, CTNNBL1, CTR9, CTSA, CTU2, CUL4A, CUX1, CWC22, CWC27, CXorf38, CYBB, CYBC1, CYP20A1, CZIB, DAD1, DAP3, DARS1, DAXX, DAZAP1, DBR1, DCAF1, DCAF13, DCK, DCPS, DCTD, DCTPP1, DDOST, DDX17, DDX19A, DDX21, DDX27, DDX39A, DDX39B, DDX3X, DDX41, DDX42, DDX46, DDX47, DDX5, DDX56, DDX6, DEFA1, DEK, DERA, DHFR, DHODH, DHRS7, DHX15, DHX36, DHX38, DHX9, DIAPH1, DIDO1, DIS3, DKC1, DMAP1, DNAAF5, DNAJB11, DNAJC10, DNAJC13, DNAJC16, DNAJC3, DNAJC8, DNAJC9, DNASE2, DNPH1, DOCK7, DPF2, DPM1, DPP7, DPP9, DPY19L1, DPY30, DPYD, DRG1, DTX3L, DTYMK, DUS3L, EBNA1BP2, ECD, ECE1, ECI2, ECM2, ECPAS, EDC3, EDC4, EEF1A1, EEF1B2, EEF1D, EEF1E1, EEF1G, EEF2, EEF2K, EEFSEC, EFTUD2, EIF2AK2, EIF2D, EIF2S1, EIF2S2, EIF2S3, EIF3B, EIF3C, EIF3D, EIF3E, EIF3F, EIF3H, EIF3I, EIF3K, EIF3L, EIF3M, EIF4A1, EIF4A3, EIF4G2, EIF5A, EIF5B, EIF6, ELANE, ELAVL1, ELMOD2, ELP6, EMC1, EMC3, EMC7, EMC8, EMD, EMG1, EMILIN1, EML4, ENGASE, ENPEP, ENY2, EPRS1, ERAP1, ERAP2, ERGIC1, ERGIC3, ERH, ERLIN1, ERLIN2, ERP29, ERP44, ESF1, ETF1, EWSR1, EXOSC1, EXOSC10, EXOSC2, EXOSC3, EXOSC4, EXOSC6, EXOSC7, EXOSC9, F11R, FABP5, FAM114A1, FAM120C, FAM133A, FAM20B, FAM3C, FAM76B, FAM91A1, FAU, FBL, FBP1, FBXL17, FCGBP, FCHO2, FEN1, FERMT3, FEZ2, FGF2, FHL3, FIP1L1, FKBP10, FKBP5, FKBP9, FLNA, FN1, FNDC3A, FNDC3B, FOXK1, FOXO1, FRG1, FRYL, FTO, FTSJ3, FUBP3, FUCA1, FUCA2, FUS, FXR1, G3BP1, GAA, GABPA, GALK1, GALNS, GALNT2, GAR1, GART, GATAD2A, GBE1, GBP5, GCA, GCN1, GEMIN5, GET3, GGCX, GGH, GLA, GLB1, GLDC, GLG1, GMPPA, GMPPB, GMPS, GNAI3, GNE, GNL3, GNPAT, GNS, GOLGB1, GOLIM4, GOLPH3, GOSR1, GOSR2, GP1BB, GPAA1, GPHRA, GPX7, GSDMD, GSDME, GSPT2, GSTK1, GSTT1, GTF2F1, GTF2F2, GTF2I, GTF3C1, GTF3C2, GTF3C4, GTF3C5, GTPBP4, GUSB, H1-5, H2AC20, H2AX, H2AZ2, H3-3A, H4C1, H6PD, HAT1, HAUS3, HCFC1, HDAC1, HDAC2, HDAC3, HDAC6, HDGF, HDGFL2, HDLBP, HEATR1, HEXA, HEXB, HIP1, HIRA, HK2, HLA-DRA, HM13, HMBS, HMGB1, HMGB2, HMGCL, HMGN1, HNRNPA0, HNRNPA1, HNRNPA2B1, HNRNPA3, HNRNPAB, HNRNPC, HNRNPDL, HNRNPF, HNRNPH1, HNRNPH2, HNRNPK, HNRNPL, HNRNPLL, HNRNPM, HNRNPU, HNRNPUL1, HNRNPUL2, HP, HPF1, HPGDS, HS2ST1, HSD17B10, HSD17B11, HSD17B12, HSD17B4, HSF1, HSP90AB1, HSP90B1, HSPA14, HSPA5, HTATSF1, HYOU1, IARS1, IDH1, IDUA, IFI16, IFT122, IFT140, IFT88, IGF2BP2, IGF2R, IGFBP2, IK, IKBIP, IKBKB, IL18, ILF2, ILK, ILKAP, IMP3, IMPDH2, INPPL1, INTS10, INTS13, INTS14, INTS3, INTS4, IPO7, IPO8, IPO9, IQGAP1, IQGAP2, IRAK4, IREB2, IRF2BP1, IRF2BPL, ITGA5, ITGAM, ITGB1, ITGB2, ITGB3, ITGB5, ITPA, ITPRID2, IVNS1ABP, IWS1, JAG1, JAGN1, JTB, KARS1, KCTD12, KCTD5, KDM1A, KDM3B, KHDRBS1, KHSRP, KIAA2013, KIDINS220, KIF13B, KIF26B, KLHDC4, KPNA2, KPNA4, KPNB1, KRI1, KTI12, KTN1, LAIR1, LAMA4, LAMB1, LAMC1, LAMTOR3, LAP3, LARP4, LARP7, LARS1, LBR, LCN2, LCP1, LEMD2, LEO1, LIG1, LIG3, LIMA1, LIPE, LMAN1, LMAN2, LMAN2L, LMF2, LMNA, LMNB1, LMNB2, LPCAT1, LPCAT3, LPIN2, LRBA, LRCH4, LRP1, LRPAP1, LRRC59, LRWD1, LSM12, LSM2, LSM4, LSM5, LSM6, LSM8, LSP1, LSS, LTBP3, LTF, LUC7L3, LYAR, LYZ, MACROH2A1, MAD1L1, MAD2L1, MAGOH, MAGT1, MANF, MAP2K3, MAPDA, MAPK14, MAPKAPK3, MAPRE1, MATR3, MAVS, MBD1, MCAM, MCFD2, MCM2, MCM3, MCM4, MCM5, MCM6, MCM7, MED13L, MED16, MED29, MEN1, MEPCE, MESD, METAP1, METTL13, METTL3, MIA3, MICAL1, MICALL2, MIPEP, MLEC, MMP14, MMRN1, MNDA, MOB1A, MOGS, MORF4L1, MPHOSPH6, MPHOSPH8, MPO, MRC2, MRE11, MRPL20, MRPS2, MRPS21, MRPS5, MRTO4, MSH2, MSH3, MSI1, MSI2, MSN, MT2A, MTA1, MTA2, MTHFD1, MTHFD2, MTREX, MTTP, MVB12A, MVP, MYBBP1A, MYCBP, MYDGF, MYG1, MYH9, MYL12A, MYL6, MYO9B, NAA10, NAA15, NAA25, NAA50, NACA, NACC1, NAE1, NAGA, NAMPT, NARS1, NASP, NAT1, NAT10, NBAS, NBN, NCBP1, NCBP2, NCBP3, NCF1, NCF2, NCF4, NCLN, NCOA5, NCOR2, NCSTN, NDC1, NECAP2, NEK6, NEK9, NELFA, NELFCD, NELFE, NES, NFIB, NFKB1, NFYC, NGDN, NGLY1, NHP2, NHSL1, NIBAN1, NIBAN2, NID1, NIP7, NIPBL, NKIRAS2, NKRF, NMD3, NMI, NMNAT1, NOL11, NOL6, NOM1, NONO, NOP10, NOP16, NOP56, NOP58, NOSIP, NOTCH2, NPEPL1, NPM1, NRDC, NSA2, NSL1, NSRP1, NSUN2, NSUN5, NUCB2, NUCKS1, NUCLEOLIN, NUDT1, NUDT21, NUP107, NUP133, NUP153, NUP155, NUP160, NUP188, NUP205, NUP210, NUP214, NUP35, NUP37, NUP43, NUP54, NUP58, NUP62, NUP85, NUP88, NUP93, NUP98, OARD1, OAS3, OBSL1, ODR4, OGFOD3, OSBPL9, OSGEP, P3H1, P4HB, PA2G4, PABPC1, PAICS, PAPOLA, PARP1, PARP14, PARP9, PARVG, PAXBP1, PAXX, PBDC1, PBRM1, PCBP1, PCID2, PCNA, PCYT1A, PDAP1, PDIA3, PDIA4, PDIA5, PDIA6, PDPR, PDS5A, PDS5B, PELP1, PEPD, PES1, PEX5, PEX6, PFAS, PFN1, PGM2, PGM5, PGRMC2, PHC2, PHF5A, PHF6, PIGK, PIGS, PIGT, PKIB, PKN1, PKN2, PLA2G4A, PLCG2, PLCH1, PLEK, PLEKHF2, PLIN3, PLOD1, PLOD3, PLRG1, PMM2, PNN, PNP, POFUT1, POGLUT1, POGLUT3, POLD1, POLE3, POLR1E, POLR1F, POLR2A, POLR2B, POLR2C, POLR2E, POLR2G, POLR2H, POLR2J, POLR2L, POMT2, PON2, POR, PPIB, PPIC, PPIG, PPIH, PPIL4, PPM1G, PPP1R14B, PPP1R8, PPP4C, PPP4R1, PPP4R2, PPWD1, PQBP1, PRDX4, PREX1, PRKCSH, PRKDC, PRMT1, PRMT3, PRMT5, PRP4K, PRPF19, PRPF3, PRPF31, PRPF38A, PRPF38B, PRPF4, PRPF6, PRPF8, PRPS2, PRRC1, PRTN3, PSMA4, PSMA5, PSMB2, PSMB4, PSMB8, PSMB9, PSMC1, PSMC2, PSMC4, PSMC5, PSMC6, PSMD10, PSMD12, PSMD13, PSMD2, PSMD5, PSMD6, PSMD7, PSMD8, PSMD9, PSME1, PSME2, PSME3, PSMF1, PSMG1, PSMG2, PTBP1, PTBP3, PTGS1, PTK7, PTMS, PTPN1, PTPN12, PTPN13, PTPN6, PTPRC, PTRH2, PTTG1IP, PURB, PUS1, PUS7, PWP1, PWP2, PXDN, PXN, PYCARD, QKI, QNG1, RAB13, RABAC1, RABL3, RAC2, RACK1, RAD50, RAI14, RALY, RAN, RANBP2, RANGAP1, RARS1, RASSF2, RAVER1, RB1, RBBP4, RBBP5, RBBP6, RBBP9, RBM12, RBM12B, RBM14, RBM19, RBM22, RBM25, RBM27, RBM28, RBM38, RBM39, RBM42, RBM5, RBM7, RBMX, RBP1, RBPJ, RCC1, RCC2, RCN1, RCOR3, RDH10, RECQL, RFC1, RFC2, RFC3, RFC4, RFT1, RHOC, RHPN2, RIC8A, RIOX2, RIPK1, RNF114, RNF213, RNF31, RNF40, RNMT, RNPEP, RNPS1, RO60, ROCK1, RPA1, RPA2, RPA3, RPL10, RPL10A, RPL12, RPL15, RPL17, RPL18A, RPL22, RPL23, RPL23A, RPL26, RPL27A, RPL28, RPL3, RPL30, RPL31, RPL32, RPL35A, RPL37A, RPL38, RPL4, RPL5, RPL6, RPL7, RPL7A, RPL9, RPLP0, RPLP1, RPLP2, RPN1, RPRD1A, RPRD1B, RPRD2, RPS10, RPS11, RPS12, RPS14, RPS15, RPS15A, RPS16, RPS17, RPS18, RPS19, RPS2, RPS20, RPS21, RPS23, RPS24, RPS25, RPS26, RPS28, RPS3, RPS3A, RPS4X, RPS5, RPS6, RPS6KA3, RPS7, RPS8, RPS9, RPSA, RRM1, RRP1, RRP9, RSL1D1, RSU1, RTF1, RTF2, RUFY1, RUVBL1, RUVBL2, S100A11, S100A4, S100A8, S100A9, SAAL1, SAE1, SAFB, SAFB2, SALL2, SAMD9, SAMHD1, SAP18, SARNP, SART3, SBDS, SCAF11, SCAF4, SCP2, SDE2, SDF2L1, SEC11A, SEC13, SEC16A, SEC22A, SEC23B, SEC24A, SEC24D, SEC31A, SEC61A1, SEC61B, SEC63, SEH1L, SELENOH, SELENON, SELENOS, SEPHS1, SERBP1, SERPINB6, SERPINH1, SETMAR, SF3A1, SF3A2, SF3A3, SF3B1, SF3B2, SF3B3, SF3B4, SF3B5, SF3B6, SFPQ, SGPL1, SH3PXD2B, SHC1, SHMT2, SIN3A, SKAP2, SKIC8, SLC12A4, SLC12A9, SLC25A13, SLC27A3, SLC33A1, SLC35B2, SLC39A7, SLC4A1AP, SLC75A1, SMARCA4, SMARCA5, SMARCC2, SMARCD1, SMARCE1, SMC1A, SMC2, SMC3, SMCHD1, SMS, SMU1, SND1, SNRNP200, SNRNP27, SNRNP40, SNRNP70, SNRPA, SNRPA1, SNRPB2, SNRPC, SNRPD1, SNRPD2, SNRPD3, SNRPE, SNRPF, SNRPG, SNU13, SNX14, SNX24, SNX27, SNX32, SNX5, SNX8, SOAT1, SON, SORBS3, SOX2, SP100, SP3, SPC24, SPC25, SPCS2, SPCS3, SPNS1, SPTLC1, SREK1, SRM, SRP14, SRP54, SRP68, SRP72, SRP9, SRPRA, SRPX, SRRM1, SRRM2, SRRT, SRSF1, SRSF10, SRSF11, SRSF2, SRSF3, SRSF4, SRSF5, SRSF6, SRSF7, SRSF9, SS18, SSB, SSR1, SSR4, SSRP1, SSU72, STAG2, STAM2, STAT2, STAT5A, STAU1, STEAP3, STK3, STK4, STT3A, STT3B, SUB1, SUCLG2, SUMF2, SUN1, SUN2, SUPT16H, SUPT5H, SUPT6H, SURF4, SURF6, SYPL1, TAB2, TADA3, TAF15, TAF4, TAF6L, TAGLN2, TAP1, TAP2, TAPBP, TARDBP, TARS1, TASOR, TASOR2, TBL1XR1, TBL2, TBXAS1, TCEA1, TCEAL4, TCERG1, TERF2, TES, TEX10, TEX264, TFCP2, TFIP11, TGFB1, TGFB1I1, TGFB2, TGFBI, THOC1, THOC3, THOC5, THOC6, THOC7, THRAP3, THUMPD1, THUMPD3, THYN1, TIA1, TIMP1, TLN1, TM9SF1, TM9SF2, TM9SF3, TM9SF4, TMED1, TMED10, TMED2, TMED4, TMED5, TMED7, TMED9, TMEM14C, TMEM165, TMEM201, TMEM214, TMEM231, TMEM263, TMEM43, TMEM87A, TMOD3, TMT1B, TMX1, TNFRSF12A, TNPO1, TNPO3, TOP1, TOP2B, TOR1AIP1, TP53RK, TPMT, TPR, TPRKB, TRA2A, TRA2B, TRIM21, TRIM22, TRIM24, TRIM25, TRIM26, TRIM28, TRIM47, TRIM56, TRIOBP, TRIP10, TRIP11, TRIP4, TRIP6, TRIR, TRMT6, TRNT1, TSG101, TSN, TSPO, TSR1, TTC28, TTI2, TUBB2B, TWF1, TXLNA, TXNDC12, TXNDC5, TXNL4A, TYMP, U2AF1, U2AF2, U2SURP, UBA2, UBA3, UBE2H, UBE2I, UBE2L6, UCK1, UEVLD, UFSP2, UGGT1, UHRF2, UMPS, UNC119B, UPF1, UPP1, UROD, USF2, USO1, USP39, USP4, UTP14A, UTP15, UTP18, UTP23, UTP3, UTP6, VARS1, VASP, VAV2, VCL, VIM, VKORC1, VWA1, VWF, WASF2, WBP11, WDR18, WDR3, WDR33, WDR36, WDR43, WDR82, WIZ, WRNIP1, WTAP, XAB2, XPO1, XPO5, XPOT, XRCC5, XRCC6, YAP1, YBX1, YEATS4, YIPF4, YLPM1, YTHDF2, YTHDF3, ZBTB20, ZC3H11A, ZC3H13, ZC3H15, ZC3H18, ZC3H4, ZC3H7A, ZC3H7B, ZC3HAV1, ZC3HC1, ZFP36L1, ZFP36L2, ZFTRAF1, ZHX2, ZHX3, ZKSCAN1, ZMPSTE24, ZMYM2, ZMYND11, ZMYND8, ZNF207, ZNF326, ZNF787, ZNFX1, ZRANB2, ZW10, ZYX
Column: 12885_2024_11914_MOESM17_ESM.csv--Gene_names

Paper: PMC10863147 (part 2 of 2)
